Paper: PMC7280451
Gene lists read by software from the paper's tables and supplementary files (Rummagene). Names were converted to human gene symbols, whatever the organism studied; row order is not kept.

Column: fonc-10-00732.nxml--GT_name
Caption: were confirmed by quantitative real-time PCR (Figure 2) using a set of specific primers (**Table 1**)  Sequences of primers used in this study for quantitative Real-Time PCRGAPDHA4GALTB3GNT3B3GNT5B4GALNT1B4GALNT2B4GALNT4B4GALT1C1GALT1C1GALT1C1FUT11GALNT2GALNT3GALNT5GALNT7GALNT12GALNT14GCNT1GCNT2GCNT3ST3GAL1ST3GAL3ST3GAL4ST3GAL6ST3GAL5ST6GAL1ST6GALNAC4ST6GALNAC6
Genes (28): A4GALT, B3GNT3, B3GNT5, B4GALNT1, B4GALNT2, B4GALNT4, B4GALT1, C1GALT1, C1GALT1C1, GALNT12, GALNT14, GALNT2, GALNT3, GALNT5, GALNT7, GAPDH, GCNT1, GCNT2, GCNT3, POFUT4, ST3GAL1, ST3GAL3, ST3GAL4, ST3GAL5, ST3GAL6, ST6GAL1, ST6GALNAC4, ST6GALNAC6
